Gene lists read by software from the paper's tables and supplementary files (Rummagene). Names were converted to human gene symbols, whatever the organism studied; row order is not kept.

Genes (425): A2M ABAT ACAN ADAM15 ADAMTS12 ADAMTS4 ADAMTS5 ADAMTS7 ADORA2A ADORA3 ADRB2 AGER AGTR1 AHSG AKT1 ALOX15 ANP32A ANXA6 APOA1 APOE ARG2 ARPC2 ASIC3 ATF3 ATF6 ATG5 ATRX AURKA AXIN1 AXIN2 B4GALNT1 BACH1 BATF BBS1 BCL2 BECN1 BGN BMP2 BMP7 BMPR1A BRD2 BRD3 BRD4 C3 C5 C6 CACNA1G CALCA CASP1 CASR CBX4 CCL17 CCL2 CCL25 CCL3 CCL5 CCN2 CCN3 CCN4 CCR1 CCR2 CCR4 CCR5 CCR7 CD14 CD274 CD47 CD59 CD9 CDC42 CDK9 CDKN1A CDKN2A CEBPB CETP CFD CH25H CHRNA7 CHUK CLK2 CLOCK CNR2 COL11A1 COL11A2 COL1A1 COL2A1 COL5A1 COL6A1 COL9A1 COMP CORT CPB2 CRP CRTAC1 CRY1 CRY2 CSF2 CSNK1E CST3 CTNNB1 CTSK CXCR2 CXCR3 CXCR4 CYP7B1 CYTL1 DCN DDIT3 DDIT4 DDR1 DDR2 DGCR8 DIO1 DIO2 DKK1 DKK2 DLX2 DMP1 DNAJC3 DNMT3B DOT1L DROSHA DUSP1 DYRK1A EDIL3 EFEMP1 EFNB2 EGFR EGLN1 ELF3 ENG ENPP1 EPAS1 EPHB4 EPYC ERG ERRFI1 ESR1 ESR2 ESRRG EVC EXT1 EZH2 F2R F2RL1 FABP4 FBXO32 FBXO6 FCER1A FCER1G FCGR2B FFAR1 FFAR4 FGF1 FGF18 FGF2 FGF23 FGFR1 FGFR3 FLT4 FMOD FN1 FOXC1 FOXD1 FOXO1 FOXO3 FOXO4 FOXP2 FRZB FYN GABARAP GDF11 GDF5 GGCX GH1 GHRL GJA1 GLI2 GREM1 GRIA1 GRIA2 GRIA3 GRIA4 GRK5 GRN GSK3B HAS1 HDAC4 HES1 HFE HIF1A HMGB1 HMGB2 HMOX1 HSD11B1 HSP90AB1 HSPA1A HSPA2 HSPD1 HSPG2 HTRA1 HYAL1 HYAL2 IFT88 IGF1 IGF2 IHH IKBKB IKBKG IL17A IL17RA IL18 IL1A IL1B IL1RN IL20 IL22 IL22RA1 IL3 IL36A IL36RN IL4 IL6 IL6R IL6ST IRF4 ITGA1 ITGA5 ITGB3 ITGBL1 JUN KAT2B KDM6B KDR KL KLF2 LCAT LCN2 LDHA LDLR LEPR LGALS3 LOXL2 LRP5 LRP6 LTBP3 LUM MAP2K1 MAP2K2 MAP3K5 MAPK14 MAPK8 MAPK9 MATN1 MATN2 MATN3 MATN4 MC1R MCAT MCL1 MDK MECP2 MFN2 MIA MIF MINK1 MMP13 MMP17 MMP3 MPST MSR1 MT1A MT2A MTF1 MTOR MYD88 NAAA NAMPT NCAM1 NCF1 NCOA3 NDST1 NEDD9 NELL1 NFATC1 NFATC2 NFE2L2 NFKBIZ NGF NID2 NOS2 NOTCH1 NOTCH2 NOX4 NPY NR1D1 NR1I2 NR4A1 NT5E NUCB2 NUDT7 OCRL OLR1 OPRK1 OPTC OSM PANX3 PAPSS2 PBXIP1 PDPN PGAM1 PHEX PHLPP1 PHLPP2 PINK1 PITX1 PLAU POMC PPARA PPARD PPARG PPP3CA PRG4 PRKAA1 PRKAA2 PRKCD PTCH1 PTEN PTGDR PTGDS PTGER4 PTGES PTGS2 PTH PTK2 RAC1 RBPJ RELA RHEB RIPK1 ROCK1 ROCK2 RORA RPS6KA2 RPTOR RSPO2 RUNX1 RUNX2 S100A9 SDC4 SERPINE1 SETDB1 SFRP1 SHC1 SHMT2 SIK3 SIRT1 SIRT6 SIRT7 SLC39A8 SMAD3 SMAD6 SMAD7 SMO SMURF2 SOD2 SOD3 SOST SOX9 SPHK2 SPP1 ST14 ST3GAL5 ST8SIA1 STK3 STK4 SULF1 SULF2 TAC1 TET1 TFAP2E TFEB TGFA TGFB1 TGFB1I1 TGFBR1 TGFBR2 THBS1 TIMP2 TIMP3 TLR1 TLR2 TLR4 TLR5 TLR6 TNC TNF TNFAIP6 TNFRSF11B TNFSF11 TNKS TNKS2 TP63 TRAF3 TRPA1 TRPV4 TRPV6 TSC1 TTR TUT7 TWIST1 TYROBP UCMA UGCG VEGFA VHL WNT16 WNT3A WNT5A WNT7A WNT8A WWP2 XDH YAP1 ZFP36L1
Column: annrheumdis-2020-218344supp003.xlsx-humanOverlap-OAGene; annrheumdis-2020-218344supp003.xlsx-nonHumanOverlap-OAGene; annrheumdis-2020-218344supp002.xlsx-All_Data-Gene

Genes (10): ACLY DEFA1 EDN1 GRK2 HMGA2 ITGAM PPARGC1A PRDX3 SERPINA3 ZC3H12A
Column: annrheumdis-2020-218344supp006.xlsx-Validation-Gene

Genes (10): ACKR2 CD36 FBLN2 FZD8 FZD9 ITGA11 MMP14 NOG SAT2 WIF1
Column: annrheumdis-2020-218344.nxml--Gene_name
Caption: in human OA expression datasets to provide orthogonal evidence of relevance to human OA (**table 3**)  Potential regulators of osteoarthritis (OA) severityACKR2SAT2NOGFBLN2FZD9MMP14WIF1FZD8ITGA11CD36

Genes (29): ADAMTS5 BMP7 BMPR1A CHUK DNMT3B DOT1L EPAS1 F2RL1 FGFR1 FYN HIF1A IHH IL1RN ITGA1 MMP13 MTF1 MTOR NFE2L2 OPRK1 PPARG PRG4 RUNX1 SIRT1 SLC39A8 SULF1 TNC TNFRSF11B TRAF3 VEGFA
Column: annrheumdis-2020-218344supp002.xlsx-Promising-Gene

Paper: PMC7892386
